Paper: PMC4499134
Gene lists read by software from the paper's tables and supplementary files (Rummagene). Names were converted to human gene symbols, whatever the organism studied; row order is not kept.

Column: supp_gkv506_nar-01139-v-2015-File008.pdf-0-Gene
Caption: SUPPLEMENTARY DATA
Genes (46): ADM ALDOC ANG ANGPTL4 ANKRD37 ANKZF1 ARRDC3 BHLHE40 BNIP3L CA9 CCNG2 CEMIP CRABP2 DLX4 EGLN3 ERRFI1 FAM13A GPR146 IER3 IGFBP3 INSIG2 ITGA5 ITGB4 LOX LOXL2 MUC1 MXI1 MYO7B NDRG1 PDK1 PFKFB4 PLIN2 PPFIA4 PPP1R3B PPP2R5B S1PR4 SLC2A14 SLC2A3 SPAG4 STC1 TMEM145 TMEM45A TMPRSS3 VLDLR WFIKKN1 ZNF395

Column: supp_gkv506_nar-01139-v-2015-File008.pdf-0-Gene_1
Caption: SUPPLEMENTARY DATA
Genes (46): ANO7 ARID5A ATP1B1 B3GNT4 BTG1 C8orf58 CNOT8 CXCR4 DDIT4 DDR1 ERRFI1 FAM162A FOS FOXN4 GBE1 GOLGA8A GPRC5A HEY1 HILPDA HK1 HK2 ITGB8 KCTD11 KDM3A MAFF OSMR PAG1 PGK1 PLOD2 PPP1R3E QSOX1 RAB40C RNASE4 RRAGA SACK1A SFXN3 SLC6A6 SNX33 SPTLC3 TCAF2 TIMM13 TLCD3A TMPRSS3 TPBG TTYH3 WDR54
